Source: Rummagene, which extracts columns of genes from supplementary tables. Genes are given as human symbols even where the study used another organism, and not in the table's order.

Genes (8): POLD2 HLA-A ARFIP2 FADS2 LPIN1 RRM2 STMN1 MCM6
Column: v1.xml-Table_2--Unnamed_0

Paper: PMC8086774
